Paper: PMC5507297
Source: Rummagene, which extracts columns of genes from supplementary tables. Genes are given as human symbols even where the study used another organism, and not in the table's order.

Column: mmc1.docx-0-Gene
Genes (8): DLK1 GNAS GRB10 MEST NNAT PEG10 SGCE SNRPN
